Paper: PMC11347472
Gene lists read by software from the paper's tables and supplementary files (Rummagene). Names were converted to human gene symbols, whatever the organism studied; row order is not kept.

Column: 12029_2024_1083_MOESM1_ESM.xls-Table_S1-gene
Genes (158): SERPINH1, IGFBP7, IL32, PERP, EEF1B2, APP, IFITM1, SLPI, ZFP36, MMP11, LAPTM5, SOD2, FYB1, CCN1, GAPDH, CEBPD, COL3A1, CTSD, CXCL8, IFITM2, FN1, FCER1G, S100A2, LYN, HLA-DQB1, ID2, ATF3, HLA-DRB1, PLCG2, COL6A1, S100A4, TIMP1, PRPSAP2, RAC1, S100A11, SWAP70, CD44, SRGN, LUM, TM4SF1, C1QB, HLA-DRA, S100A16, IGFBP4, YPEL5, C1S, BASP1, TXNIP, LDHA, PHLDA1, HLA-DPB1, ANXA5, TNFAIP3, SPARC, CLDN4, TACSTD2, PARP1, HSPA1A, S100A8, POSTN, IL7R, PPIB, CFD, VIM, NFKBIZ, HLA-DPA1, GSTP1, BAG3, CTSB, CDKN1A, LY6E, APOE, CD74, PCOLCE, TCEA1, KRT19, COL6A3, CXCR4, HLA-DQA1, KRT17, CTSL, CXCL3, CSTB, HLA-DMA, BGN, NFKBIA, CORO1A, CD53, HMGB2, S100A6, UCP2, SPON2, CTSK, CXCL13, MMP2, KRT14, LGALS1, CD9, FABP5, FTH1, DNAJB1, COL1A2, ITM2B, IFITM3, KRT6A, GLUL, TUBA1A, THY1, ADAM28, CTSC, MARCKSL1, IFI6, HMGN2, CD38, TYROBP, KRT16, CXCL14, LIMD2, JUNB, S100A9, RHOC, IER3, HSPA1B, FTL, COXFA4L3, PTMS, BHLHE40, CD63, CD55, TPD52, HLA-DMB, STMN1, SOX4, EGR1, LMNA, HMGN1, SFN, LCP1, RFTN1, CCL5, CTHRC1, ANXA1, POLD4, TXN, HMGB1, HSPB1, KRT15, ANXA2, CD83, PLAUR, S100A10, COL6A2, CXCL1, IFI27, LGALS3, COL1A1, POU2F2, KRT5

Column: 12029_2024_1083_MOESM1_ESM.xls-Table_S2-gene
Genes (18): CD3D, CCL4L2, MT1E, ANXA5, AHNAK, FBLN1, DNAJB1, ATF3, HSPA1B, HSPA1A, CCL3, GPR18, CXCL8, CD7, G0S2, HSPA6, CD38, DSTN
